Paper: PMC12552278
Gene lists read by software from the paper's tables and supplementary files (Rummagene). Names were converted to human gene symbols, whatever the organism studied; row order is not kept.

Column: 277_2025_6556_MOESM1_ESM.docx-0-Gene
Genes (11): ABL1, CDKN2A, CSMD1, HNRNPK, JAK2, MYC, NOTCH1, PAX5, PIGA, RAD21, ZRSR2

Column: 277_2025_6556_MOESM1_ESM.docx-1-Gene
Genes (26): ASXL1, ATM, ATRX, BCOR, BRAF, CALR, CBLB, CHEK2, CREBBP, CSF3R, CSMD1, CUX1, DNMT3A, EZH2, JAK2, KDM6A, KMT2A, NPM1, PDGFRA, PML, RBBP6, SAMD9L, SF3B1, SH2B3, STAT5B, TET2
